Gene lists read by software from the paper's tables and supplementary files (Rummagene). Names were converted to human gene symbols, whatever the organism studied; row order is not kept.

Genes (5): AVP, CHDH, HJV, SH3BP5, UBL3
Column: idr-13-617.nxml--Hospitals
Caption: **Table 3**  Distribution of t084 in Clinical Samples in Different HospitalsMUBADHJHRAZMATSABCDHFAWTotal

Paper: PMC7041604
